Paper: PMC6524531
Gene lists read by software from the paper's tables and supplementary files (Rummagene). Names were converted to human gene symbols, whatever the organism studied; row order is not kept.

Column: v1.xml-Table_1-Literature
Genes (10): AHSG, APOA1, APOA2, APOC1, APOC2, APOC3, APOE, APOL1, APOM, CLU

Column: v1.xml-Table_1-GOEnrichment
Genes (16): APOA2, APOA4, APOC1, APOC3, APOE, APOM, CFB, CLU, GPLD1, HP, HPR, HPX, ITIH1, PON1, SERPIND1, SERPING1

Column: v1.xml-Table_1-MouseMatrix
Genes (11): APOC1, CFB, CLU, F2, GSN, HP, HPR, HPX, SERPIND1, SERPING1, TTR

Column: v1.xml-Table_2-apoA-I
Genes (26): AHSG, AMBP, APOC1, APOC3, APOE, AZGP1, C1S, C2, C9, CFB, CLU, GPLD1, ITIH1, ITIH2, LUM, PGLYRP2, PON1, SAA4, SERPINA1, SERPINA3, SERPINA4, SERPINC1, SERPIND1, SERPINF1, SERPINF2, SERPING1

Column: v1.xml-Table_2-apoA-IV
Genes (16): AMBP, APOA1, APOC1, APOC2, APOC3, APOE, APOM, AZGP1, C9, CFH, CLU, GPLD1, ITIH1, ITIH2, ITIH4, PON1

Column: v1.xml-Table_3-Influenced_Proteins
Genes (16): AHSG, APOA2, APOC1, APOC2, APOC3, APOH, APOL1, APOM, CLU, GPLD1, HPR, ITIH4, KLKB1, PON1, RBP4, SAA4
